Paper: PMC11346058
Source: Rummagene, which extracts columns of genes from supplementary tables. Genes are given as human symbols even where the study used another organism, and not in the table's order.

Column: 12943_2024_Article_2079.nxml-Table_1-Target
Genes (6): CD274, CD47, CTLA4, HAVCR2, HLA-G, TIGIT

Column: 12943_2024_Article_2079.nxml-Table_2-CAR_targetantigen
Genes (5): CD19, CD70, GPC3, L1CAM, ROR1
